Paper: PMC10844833 (part 5 of 6)
Source: Rummagene, which extracts columns of genes from supplementary tables. Genes are given as human symbols even where the study used another organism, and not in the table's order.

Column: mmc2.xlsx-Supplementary_Table_S1-Unnamed_67
Genes (1938): ARHGEF17 CKAP5 NUDT21 B3GNT3 DIP2B XPO5 NAGLU DYNC2H1 GMFB PCBD2 NPEPL1 PSME2 NUTF2 UBL4A LRP8 TK1 SFN USP9X RTCB HSPA6 SUGT1 ZFR AGL METAP2 PPIL1 ADAM15 CAD CCN1 BPNT1 RPS25 PPP2R1A NAGK DNAJC8 FDPS TSLIG3B CAPN1 TSTD1 SUMF2 TIAL1 UPF3B LY6D HSPD1 TP53I3 CD47 OTUB1 CD46 LYPLAL1 EEF1G RPL11 PCK1 PSMA4 HIBCH HSPA9 DNAJC3 ARPC2 VPS29 DNAJC13 PSMA7 KMT2C SRPX ATP6AP1 AIMP1 TBCA STXBP3 GNB4 CCS RPS8 TSLIG1 SDCBP EEF1E1 CASK CTNNB1 MCTS1 KPNA2 NME2 ADGRG1 PPIL4 TXNDC17 PLXNA1 NPM3 AP1B1 RPS21 COPA PSMB3 OBP2B GYG1 TWF1 NUDT5 PSME3 ACBD3 NPM1 ATXN10 PLP2 PKP3 SEZ6L2 RSF1 TMA7 UBE4A C2CD2L FN1 TSPAN6 SH3BGRL ANXA1 PFN1 RAP1B HADH LHPP S100A4 ADA ACYP1 PPA1 ACTN3 NF2 MAPRE1 MYL6 RAD23A SFRP1 HSPB1 NOTCH3 G6PD KLK8 ADPRS QSOX1 PFDN6 GSTM3 TUBA1B ELAVL1 MACROH2A1 NENF CDC37 PABPC1 HSP90B1 MCM7 RABEP2 TTC9C FUS PSMC2 F11R UTS2 PTPRG CNOT12 MAP4 TCERG1 DYNLL2 TIPRL GCLM CTH GLUD1 NEDD4L SRM ACO2 TXN PPIB COCH SCAMP3 CIRBP PGD ARHGAP1 CUL2 SEC24C CEACAM1 USO1 MGAT4B RPL7L1 LAMP2 GNG12 WDR1 PCSK1N ENOPH1 SLC3A2 TXNRD2 EIF2S2 EPB41L2 EML2 SRRM2 SNRPD2 ATL3 AP2S1 RPA3 CLIC1 SSU72 RBBP9 SUMO1 CZIB PSMA2 APIP ANXA5 UBAP2L PLXDC2 NMT1 GLRX3 PRPS2 ENAH EDIL3 KLK10 B3GNT2 ARL6IP5 PSMB2 RAB10 PTK7 DNPH1 STAT3 ITGA6 UBE2N UBE2S SMC2 GBP1 ITGAV PHF5A DNASE2 VPS28 NEU1 ACTN4 B3GALT6 IST1 ANXA11 LY75 H1-2 SDC1 USP24 SDHA PSME1 CHMP2A PEPD NAMPT TMOD3 H4C1 TGM2 MCM4 MMP7 PCNA ALDH1A1 NAA25 UPF1 SF3A1 LSM6 GAA HNRNPA2B1 RRP9 SYPL1 RBBP5 PAFAH1B1 YWHAG KRT6A PSMB4 RPL9 WBP2 TOP1 CRYZL1 MME CTTN IARS2 FARSB PSMD5 DSP TNPO3 CTNND1 TRMT112 PPP5C AP2B1 SELENBP1 PRKAR1A ACP1 HNRNPR PSMB9 LNPEP UBA3 NECTIN1 EIF4A3 GSN VPS25 SETD1A SMAP1 LYPD3 EIF3H PPL GABARAPL2 BZW2 BROX ATP6V1G1 PDCD6 RAD23B SOD2 IQGAP1 EIF3E CYCS MSN VASN ZRANB2 ACTN1 PRDX4 MYH4 MTPN RBM8A CNPY3 ATP6V1C1 CAND1 UBE2I BOC SF3B3 FLNB KIN HMBS NAA10 GYS1 CCAR2 IGFBP2 DKC1 ILF3 SSRP1 TXNDC5 COX6B1 DRG1 MVD SARNP HNRNPA0 LAMA5 USP14 AIP EPCAM RALB DSC2 RBP1 SEMA7A ARF1 AFDN NRDC MACF1 NT5DC1 KYAT3 RARRES1 LDHA CFB SMS TPM2 ROR1 PSMB8 LXN PTGFRN PSMD11 MAPK13 STX7 SORL1 HDAC2 SEC23A CCT6A GGCT STAT1 ALDH1A3 IMPDH2 EPHA4 GTF2A2 DDX21 NHERF1 MANEAL FBLN5 PDGFRB ACAA2 NDUFV2 SF3B4 PSMB5 MET RPS3 CLDN3 PSMG2 MTA2 PFDN2 GRPEL1 DYNC1I2 WDR5 BTD GMPR2 AAMDC GUSB CPA4 PDIA6 GPI PNP PRPSAP1 SULF2 RHOC GRHPR CTSZ YBX1 LAMA4 EDF1 DUT MYADM TPT1 C3 KIF5B PPIL3 HMGB2 CYB5A CPSF7 HNRNPH1 CDV3 NECTIN4 RPS9 PRKACA ARL8B ME1 GRWD1 PSAP RPL19 RPL32 ANXA8L1 GART CALML5 MAN2A1 PRNP CKB KRT18 KIF23 NACA TIMP2 WDR77 RPL18 CD82 HNRNPC RPE SRP9 FUCA1 SORT1 APEH RPL35A KHDRBS1 APOE CSF1 EPS8L1 EGFR TXNRD1 SPTAN1 TMSB10 TSG101 VEGFA LUC7L LMAN2 RTN4RL2 PTPRF FAM50A EIF5 CCT8 RTRAF RPL21 RPS17 FEN1 RPSA NUMA1 SARS2 SAA2 SUPT6H CILP2 DDB2 FRAS1 B4GALT1 CCT7 CDC73 FZD6 PRRC2C ARF6 HNRNPU EPHB3 C1orf122 MICA ITGB1 NOP56 GALNS PFDN5 CBX5 ADGRG6 FTO PRDX6 CAMK2G MYLK CUL4B REEP5 ICAM5 ASL B2M MDH2 HMGB3 SF3B6 SNRNP40 PSG9 EIF5B PPP1CB FH AIF1L GLIPR2 RCN1 RCCD1 CARHSP1 KRT6B RSU1 MRI1 TIA1 ACLY AKR1B10 SCPEP1 CPSF3 LRPPRC TF MGP COPS8 ESYT2 PYGB PFKL ELP3 CD14 HNRNPDL DNPEP GNB1 ANKS1A RPL7 CORO1C LAMB1 PADI2 GFM2 UBE2V1 PCDHGC3 CTSD ADPRHL1 PSMA6 INHBB RRAS STIP1 GLOD4 SNRPF TNFRSF21 PCBP2 HEXA TSPAN14 CFAP20 SNRPA FMR1 ST14 IGF2R EIF4G2 PGM2 GCC1 UBE2A BKGD SND1 PTGR1 APEX1 SNRNP200 PSMC3 PRDX2 IGSF8 RAP1GDS1 BUB3 PLSCR1 SUPT4H1 ARPC1B PITHD1 FAM20B CIAPIN1 PAPSS1 USP5 JAG1 SMPDL3B EIF2B1 ADK RAB5C ARHGAP8 PRCP UBA2 AMFR RAD50 DCD ESD NASP SMC1A COX5A UBE2T RPL26 SMC3 ATG3 LUC7L2 PDE6D LANCL2 EIF3G NAP1L4 STC2 ACY1 TINAGL1 PPAT TIMP1 IGFBP3 CAB39 HS6ST1 SMOC1 MYO1C EIF3J ANP32B ADSS2 EHD4 RBP4 HAT1 FDX1 XYLT2 MAD2L1 PPIC DAPK3 SRI PRKAR2A ERAP2 CBR3 CNN3 PRPF19 SH3GL1 PRDX1 ACAT2 DERA EIF3I CBS HEBP2 PDCD6IP MRTO4 VASP GNAI3 ROBO1 RPL12 BTN2A1 DCTN5 HPF1 EIF3A PLXND1 S100A14 SIL1 WDR82 TCP1 DDX1 RAB3D BAX COPG2 RBMX SYNCRIP CTSB DCPS SRSF3 THBS1 SGTA DYNLT1 ATP6AP2 COL6A1 IVL VPS35 BSG DCBLD1 NME3 SERPINB1 THRAP3 RPL34 YWHAH NCAM1 GOLGB1 LASP1 PSMC5 EFNB2 ARCN1 ASAH1 PURA ECH1 SDC4 MINPP1 OLA1 XPNPEP1 GNS DNAJA1 NCBP1 GNPNAT1 PAICS YARS1 C4A HEBP1 SNX12 ZBTB40 MYH9 HID1 ENO2 XRCC6 C1QTNF3 TRMT1 HTATSF1 SDF4 EIF2S1 SLTM SEC14L2 STAM2 LFNG RTN4 EIF4A2 MTHFD1 EIF3M SSB SPINT1 ANXA8 RALA LBR PFDN4 EIF3F TFPI NAXE POLR2H GLA NAA20 PPP2CA ASRGL1 ISOC1 HMGA1 VWA1 PREPL RPS20 TPM4 FASTKD3 SNRPD3 PAK1IP1 UBE2L3 DHX16 PPM1B IGFBPL1 RBX1 QPRT CGN RPL18A C1R CARS1 KPNA3 RPS28 CTR9 HSP90AA1 BOLA2 LANCL1 PDXP DCTD CHAC2 ADAM10 MYO1B HSPG2 STMN2 IDH3G TGOLN2 LAMC1 TGFB2 CAT RPL15 SLC2A1 SUB1 PLRG1 NECTIN2 RARS1 PHLDA2 CFL2 CST6 KDM1A MYDGF PSMD13 NAP1L1 TMEM132A RPS4X SEMA3E PDE12 PSMD6 RPS15A ARPC5 ATP12A ASNS G3BP2 FAH PSMD9 ZNF207 RHEB RAB13 FBN1 SORD GDI1 NADSYN1 TTLL12 PPP1CA PSMD10 PITPNB STK24 ALCAM PSAT1 TACSTD2 SFPQ ANP32A SNRPD1 MSH2 FKBP3 CDCP1 RPS11 TWF2 FASN CPSF6 ATP6V1B2 SLC44A2 MB COL5A1 NOTCH2 CNDP2 RPS2 STRBP IDH2 TATDN1 LRRC47 PARK7 ERH C1RL NUDCD1 DPP3 CXCL1 TALDO1 GSS UBR4 CAPZA2 CSTF3 DAB2IP NDST1 B3GAT3 ACOT7 MBTPS1 RPL27A PTPN11 MOCS2 NAA50 JUP COL4A1 GLO1 EXOSC4 CCDC80 ST3GAL4 RRBP1 PRSS8 STX4 MAPK3 TBCD CPVL PTTG1IP TPM1 RPL3 SMARCC2 TNFRSF12A SLC25A5 TPBG PSMD12 TARS1 NR2C2AP A2M MTDH TYRO3 TNNC1 PSMA1 EPHB4 FKBP4 MYH6 UPP1 COPS2 ALYREF PSMA3 TIMM10 EEA1 NRP1 HMGCS1 MAPK15 RNPS1 RPL6 HADHA ECI1 NTN1 SRRM1 HK2 AKR1D1 CD59 ANPEP SLC5A6 PSMG1 CELSR2 PGM1 M6PR AP1M1 TWSG1 MCM3 DRAP1 CRIM1 IDI1 BAIAP2 KPNA4 CS PRPF8 ERAP1 CNBP YWHAE RDX NT5E STAG2 GAPDH LSM3 SMCO2 AMPD2 ADGRL1 CEMIP VAMP8 MOV10 PDLIM5 DDR1 ARHGEF18 PTRHD1 UBL5 PCMT1 LGMN MCAM RCC2 B4GALT5 EIF2B2 UBA1 LOXL2 IGFBP4 PNMA3 EML4 PGRMC1 RCC1 EIF4E TMSB4X SAE1 ELOB TPP2 PPP6C CSDE1 NLGN2 HYOU1 IPO7 SEC22B GOLM1 CRABP2 PDGFA RIDA TRAP1 TRIO API5 RPL4 NUDT1 HNRNPUL1 P3H1 SERPINB6 NME1 MYH11 GET3 YKT6 FAF1 KEAP1 GSTO1 PPA2 PLS3 QDPR CRK OSTF1 PTBP1 PLAA ECHS1 TLN1 ANXA7 HSP90AB1 TBL1XR1 LSS IPO4 NCCRP1 SCP2 BAG2 CNN2 U2AF2 SBDS CST4 ATP1B1 DPYSL2 PLOD2 PLXNB1 UBE2V2 RBKS NONO LARS1 COL18A1 PTGES3 SNU13 CAPRIN1 H3-7 GALNT10 MARCKSL1 FAT1 PDCD10 PPM1G SERPINA3 SRSF10 RPS16 RPL14 FLNA TRIM29 RAB6A PACSIN2 HIP1R PPP3CA TKFC ALDOA EXOSC8 PRSS22 TFAP2D RPL5 ADGRL2 HDDC2 DARS1 RPS3A BCAT2 RBM4 OAF CNPY2 EWSR1 ARHGDIA COMT WDR12 CTSS BLMH ILF2 CPSF1 DCTN3 CAST AK2 KATNAL2 PRMT1 SH3GLB1 POLR2E CANX SOD1 LAMP1 TSNAX IQGAP3 APRT ELOC PSMC4 RPS27 EIF3B RPS7 MDH1 HLA-C CALD1 PYGM TPMT GNAI2 MKI67 BLVRB ICAM1 SZRD1 RPL23 AKR1C2 TAGLN EIF3K ESYT1 CHORDC1 CCT4 RPL17 TPM3 LMNA RBBP4 CCT3 UBQLN1 SNRPA1 UGP2 ZPR1 BCAM MAT2A LYPLA1 DENR HSPE1 VTCN1 PLPBP PLBD2 MANF EEF1B2 MYO1D ALDH7A1 ITGB4 STRAP TMPO MEMO1 LIN7C LTBP1 PSMD14 FTH1 RHOG CRISPLD2 DDX39B RPL27 EFNA1 EPRS1 CUL1 DDX17 MIF ACO1 PAIP1 HOMER3 PGM3 GSTP1 WARS1 GFUS SRSF6 RANBP9 CHERP CHLSN PLXNB2 MCM6 COPS6 NAA15 AK6 NPEPPS RPL37A EML3 PCDH1 SLPI ISYNA1 ISLR MAN2B1 PPP2R2A HNRNPK SAFB2 ARL1 SPTBN1 S100A2 GNE KTN1 ACTB CHI3L1 SERBP1 CPM NACC1 ATIC DSG1 OXCT1 DHPS NAE1 ANXA3 IGFBP1 ICOSLG PLD3 ANK3 IRGQ SCRN1 PDS5A LRBA HLA-B ALDH16A1 GLCE DLST VCL REXO2 PSMB6 NUDC APPL1 AK1 RBM3 SLITRK6 COPB1 LAD1 KMT2B PROM1 YTHDF2 PA2G4 DAZAP1 ACTR10 GLUL RAB14 OLFM4 CORO1B CRKL CLIC4 NAXD HNRNPF CTSF KHSRP RPA2 RPS12 EFEMP1 NIBAN2 GEMIN5 GPC1 DTD1 BANF1 PDIA3 STMN1 CREG1 PSMD7 MATN2 MED20 GLB1 SMPD1 NUCKS1 KIF27 RUVBL1 LACTB2 UFC1 PTGDS ECPAS RPL24 HIBADH VPS26A RHOA PGK1 PRDX5 HUWE1 EPHX1 GLG1 IGF2 RPL13A RPS14 FXR1 ADSL ENO3 OAT TRA2A IL22RA2 FHL2 CD81 EEF2 ATP5F1B HNRNPL GPS1 SEC24A EPHA2 ITGB6 PPP4C PSMG3 PFN2 CST1 CLTC EXT2 COPS7A VPS37B RPS18 SRSF2 IPO5 TRAPPC3 STXBP2 ASS1 PRSS2 HNRNPUL2 IGSF3 CLIP1 GPAA1 HFE PLIN3 GGPS1 CCDC124 PLAU TRIM28 RABIF CLU AIFM1 MDK LIF DPP7 PTP4A1 UCHL3 IARS1 ACSS2 ETF1 CLSTN1 RPL13 PNPO IFI30 ISG15 AP2A1 CHMP1B SCARB2 ABHD14B RAP2B NCKAP1 COX5B GALNT1 CDK1 FBLN1 YWHAB LDLR KLK6 KLK5 RPL28 PDIA4 DNAJC9 DSG2 AACS CAPG PIP ATRN TBCB AP1M2 S100A11 AP2M1 CCT2 EIF6 DHX15 EPS15L1 PDLIM7 SGSH LSM8 PLOD3 UROD USP7 MUC5B LRRC59 SLC12A2 HLA-A TOR1B CHI3L2 VLDLR XPO7 CDYL MYOF MYH10 CHMP3 SRSF7 AP1S1 DCTN2 CMPK1 SOSTDC1 NOP58 CD63 PPIF TASOR HCFC1 CXCL8 ANP32E FCGBP DLD SWAP70 SKP1 GTF2I GFPT1 PTMA PIN1 CROCC DUSP3 CADM4 RPL29 PRSS23 APOA1 ARPC1A STC1 SRPX2 TFRC GANAB TTYH3 CALR PRP4K MVP KARS1 LGALS3 PACSIN3 RABGGTB COPB2 CRYZ UCK2 ADAM17 CFL1 DCTN1 PRB4 RPS23 COL4A2 SMC4 SF3B1 SF3A3 COLGALT1 RAB7A CAPN2 DBNL FAT2 CD55 PDHB ARL3 CPOX NUDT3 NSFL1C H1-5 RANBP1 S100A9 BAG6 NIBAN1 RUVBL2 SNRPE GDI2 GPD1L HPRT1 PPP1R12A SSBP1 CTPS1 PDGFB CSTB EFTUD2 RPL8 EEF1D PTPRK PSMB1 PSMD4 PPP1R7 PHGDH HK1 IDS LTBP3 SUSD2 UCHL5 CST3 GAS6 GCNT2 MAGOH LDHB POTEE PSME4 TUBB4B SNRNP70 IFT25 PSMD1 DDX6 MGAT1 LAP3 ACTL6A RPL22 PAPOLA EFNB1 GOT2 ARHGDIB TRA2B ANG RANGAP1 RPS13 VAPB EIF2A SRSF9 COPS5 KPRP CHST3 NANS JPT1 PFAS HNRNPD ERP44 MATR3 FHL3 PPIE PPCS SLC39A10 TJP2 SUPT16H G3BP1 PSMB7 DYNLL1 PPT1 S100A6 MGAT5 PFDN1 NRAS IMPA2 WDR6 SAFB PODXL ACTR2 SLC1A5 CCN2 AHSA1 PEBP1 STAMBP ERP29 VPS26B KLK7 TPP1 FSCN1 S100A10 LGALS3BP HNRNPAB GGH SEC13 NUDT4 PPP4R2 MEGF6 UBE2M CAMK2D RTN4R TKT BZW1 DPP9 HSPA2 CEP164 XPOT LYPLA2 PSMD8 KDM5A GPC4 CASP8 ATP6V1A DHX9 MOB1A NUP37 ARF4 CAP1 CDH3 DLG5 DSTN OSMR GALM CKMT1A TPI1 RALY OLFML3 COTL1 PRMT5 AGRN SUOX TCOF1 EIPR1 CTSA AZGP1 RRAS2 RNASET2 ATP5F1A GALNT7 TJP1 KPNB1 NIT1 C4B CPNE3 FLII CBR1 MAPK1 MLST8 COPG1 PLAUR KYNU SF3B2 DIABLO NPC2 SH3KBP1 PYCARD CLNS1A SEC31A CYRIB VAT1 CPNE8 TPR TUBB IGFBP7 BCLAF1 FABP5 PARP1 OSBP CSTF1 DDX41 DTYMK PREP CARMIL1 PTPA NUCLEOLIN S100A7 GSPT1 FAM3A PLEKHA6 CBFB UBLCP1 S100A16 AHNAK ECM1 EIF4G1 TXLNA OSGEP HSPA8 VIM RNH1 SPTBN2 IDE RCSD1 PAM PRSS3 ACTG1 MPZL1 RPL31 PGP RPS6 FGFBP1 UBXN1 NAGA ARPC4 H2AC21 PGAM1 HSPA13 GNPDA1 SNX3 SYNGR2 CSE1L S100A8 DCK COL12A1 LTBP2 HARS1 NAPA GBA1 ARPC3 RACK1 CST2 QSOX2 LAMC2 VPS52 TXNL1 MYG1 RP2 COPZ1 SYNE2 PCSK9 LSR AKR1B1 PABPN1 PRKCSH RPLP1 LCN2 NUCB1 PDCD5 HDGF NCDN MCM5 TPD52L2 AHCY NCOR1 DIAPH1 PLOD1 AKR1A1 DCTPP1 UBE2L6 CXADR EIF4B TCN2 PNKP PPME1 SRSF1 EZR TRIP10 EBF2 PPP1R14B ZNF185 NOLC1 RPS27A DDAH1 SLIT1 OCLN ADI1 DBI PLS1 ATP1A1 ENO1 XPO1 CTSL SRXN1 SECTM1 CP FUCA2 ATP6V1B1 NIT2 KYAT1 LMNB1 TAGLN2 PCBD1 ACOT13 DSC3 MDP1 RAN APLP2 PFKP ALDOC DYNC1H1 CSRP1 ANXA4 AKR1C1 SEMA4B MYH14 EXTL2 NSF ACTR1A BLOC1S2 MFGE8 CCT5 APP ROCK2 YES1 EIF3D IGFBP5 CX3CL1 S100A13 PRDX3 HEATR5B CLTA EFNA5 PGM2L1 LTF CSTA SEC23B RPL10A VARS1 BMP1 LGALS1 CASP3 HNRNPH3 CTSV RPS19 CLASP2 HINT1 CNP DAG1 GAN PUDP YWHAQ EXT1 CD44 MAN2A2 TRIM16 CHST11 RPLP2 HSPA5 CPD GSR RAB2A VCP ITPA PDXK EPHB2 ATP1B3 THOP1 LRRFIP1 RAB18 PLAT GRB2 PI3 EHD1 PIN4 PKM ACYP2 PLCB3 TTC38 MTAP CTSC KIAA0319L TTC13 PHPT1 CACYBP UBE2O TIMCC ADISSP RPA1 GM2A CYFIP1 ARG1 CALU HMGN1 ANXA6 CAPZB GPR180 FUBP1 DEK RPL10 YWHAZ GALNT6 RPL7A CUTC NUDT2 GCLC RPL30 LRG1 GMPS CDH1 MARCKS CRISP3 AXL GRN DDB1 HINT2 PABPC4 RBMXL1 HSPA4 CLSTN3 AP1G1 NT5C2 LGALS7 ARRB1 MTREX VAPA PLCG2 SKIC8 SERINC5 LMNB2 NLN MAN1A1 DDAH2 PSMD3 PSMC1 ZFPL1 DSC1 PSMA5 SPINT2 KLC1 GALNT2 NIF3L1 ACOX3 CLUH PVR RPL23A PM20D2 IL6ST ALDH9A1 MAGOHB SEMA3F AARS1 TNPO1 PLEC RNPEP BLVRA PPIH GIPC1 FXYD3 CANT1 PAFAH1B2 IDH1 MIF4GD PDCL3 ADH5 UBE2K PURB PSMD2 CASP14 SEMA3C RO60 PSMC6 RAB11B MAT2B COPS3 CAPZA1 DBN1 PAAF1 TXNDC12 HNRNPA3 TFG CIAO2A ASF1A NLE1 CAPNS1 RNASE4 GMDS NTN4 NOP2 GNB2 ARRDC1 GALE B4GAT1 CD9 PPCDC SH3BGRL3 RPS10 PAXX CTSH EIF3L CDC42 GSKIP COPS4 SNX2 CHID1 GOT1 EIF4H ADAM9 HACD3 FBXO3 CD109 CMAS EIF4A1 TNC MEGF8 ABRACL RBBP7 ACTR3 MYO6 CXCL16 PXDN FAM3C MYO18A PGLS FKBP1A ABCE1 SIAE DUSP23 PUF60 LTA4H PSPH NFU1 QPCT PRKAR1B VTA1 NQO2 AASDHPPT POR OGFOD1 CLN5 PRKDC TUBB6 IPO9 TBCC PPIA VPS13D MCM2 TGFBI CKS1B LIPG PCBP1 SHMT2 HEXB P4HB NEO1 NCSTN CBX3 NUDCD2 SCFD1 COPE EFNA4 GBE1 NARS1 RTF2 ENOSF1 TSN HSPH1 ATP6V1E1 SERPINH1 PAFAH1B3 DNMT1 XRCC5 RPS5 LAMB2 KRT1 LYZ

Column: mmc2.xlsx-Supplementary_Table_S1-Unnamed_71
Genes (2175): BAX MAPRE1 PRKCSH UBE2G1 LASP1 CSTB SNAPIN NACA S100A7 SF1 PPA1 PHF5A MGP PCBD1 SPTBN1 SSBP1 BLOC1S2 CPNE3 GORASP2 TPM3 MMP7 STRN MTA2 LSM4 HNRNPU ARIH2 PRPF19 FASTKD3 GIPC1 IARS2 LDLR TRIP10 TPM4 SHMT1 NRDC RPS25 GMDS EIF3J ITM2B PYGM EIF2B1 UFD1 SAE1 MTREX FAM3C BLMH TJP1 FAM20C CCT3 CORO1A AHNAK CHSY3 DBN1 WDR13 PGK1 IQGAP1 INTS5 GMPR2 THBS1 CXADR INSR ZNRD2 YTHDF2 PTPRF EIF3B DCUN1D1 KRAS CLUH CBX3 CLU MED20 ILKAP IFT27 HCFC1 KYAT3 EIF1AD CASK SLC6A9 CAMK2G TUBB PKP2 KRT1 GART CS FAF1 ANKFY1 RPS13 VPS37B GLB1 HDAC2 COPG1 XPOT PPIH SERPINB1 NCKAP1 IDS METAP2 GPC4 ARHGDIB PAFAH1B2 ARL8B GPC1 YWHAH GEMIN6 DDX5 PSMA5 ANXA3 STMN1 PTPRS EVA1A LSM3 GNAI2 COPS3 TRIP11 WBP2 ANXA11 FUCA2 RCC2 SCPEP1 SRSF2 MAD1L1 RPLP2 AIP ADSS2 PREP EIF3F RARRES1 RPS9 MIF EML3 GNB4 NEMF MET SERPINA3 EIF3K ANLN ISLR FUCA1 PPP1CB TSPAN6 ATP6AP2 SRI GNG12 DCTN3 NAXE EFEMP1 DPP7 CAPNS1 MSH6 PBK YWHAQ GMPS PIN4 SPINT1 SDCBP IGSF8 PDGFA SMCHD1 LAMC1 BMP1 TCP1 SNX1 KDM2A AHCY CAT LSR GALNS ATXN10 ACO2 GOLGA3 CARMIL1 ESYT1 PRKAR1A TOR1B EIF4G1 REXO2 SRPRA KLK6 NSUN2 SUB1 STK24 TCOF1 ICOSLG AP4E1 NAE1 PRDX3 IPO4 RANBP3 XPO1 PLXDC2 MTDH TSLIG3A SERPINB6 NAGK NTN4 TIA1 SCFD1 NUDCD1 YARS1 SNRPE PAFAH1B3 ITGAV KYAT1 PHLDA2 FBXO3 MANF GSTM3 VBP1 PYGB TGOLN2 ADPRS SERBP1 RAD50 MGAT1 CPSF1 CSDE1 GLTP SEH1L LAMB2 DLST ATP1B3 EIF4A3 PPIE DRG1 EIPR1 COA6 CBFB PM20D2 ENSA NAP1L1 TMA7 FHL2 ACTN4 U2AF2 LRG1 HNRNPA0 CBX1 ZC3H15 TCEA1 GOLM1 PLD3 ADAM17 GFPT1 TTYH3 BSG LAP3 HSP90B1 CRK HLA-C OLFM4 VTCN1 GGPS1 AFDN PRMT5 DAPK3 GALNT2 NDRG3 NUDT1 ACYP1 SART3 PLS1 SDC4 ADGRG1 PPP4R1 TOP1 LAMP1 SZRD1 IPO11 SRSF6 SMC2 GSKIP HSPA1L S100P ARRDC1 MPI PRDX2 ATP5F1B SF3B4 UFC1 ARPC1B VAT1 TRNT1 RCSD1 RANGAP1 SUSD2 SRSF1 ACY1 COL6A3 GET4 DSP TXN RUVBL1 ADISSP EIF2A GAS6 PCBP1 USP39 F11R CSF1 TARS1 EIF4H COMMD5 IDH3G CAP1 PDGFB CHID1 SCRN2 SEC31A PLAA SFN NAPA ISG15 VEGFA TBCB YME1L1 HNRNPC LAMA5 PTGR2 DYNC1LI2 TKFC SF3B2 RTN4 COPB2 AHSA1 PSMD4 TUBA1C CPNE1 CIAPIN1 CELSR2 RPL11 CAPRIN1 PTPN11 DBI TYMS RBM4 CMAS DLD STARD10 PTP4A1 ATE1 LMNB1 S100A9 AXL AARS1 RPS6 RPL14 FBLN1 CYB5A TGFB2 EGFR SORT1 CHST11 HK1 EXOSC4 PSMA1 SON IDH1 JUP CHMP5 POLR2G UBE2V2 CHMP1B CEP192 AP1M1 SCARB2 VWA1 TIMP2 CASP14 FHL3 MDN1 LLGL2 PLOD2 TRIM29 RPA1 CALML5 PCBD2 PLRG1 H1-2 LIN7C USP7 YWHAE TSTD1 EPS8L1 TIGAR PGM2L1 B3GALT6 PLA2G15 GANAB EPHA2 S100A2 PSMB3 ERO1A NT5DC3 PDIA4 TPR ARHGEF18 CRABP2 UBAP2L PDCD5 SCP2 DRAP1 ME2 FLII CARHSP1 CPOX DLG5 UBE2N RABGGTB NCCRP1 RAB13 MSN SMC3 ACO1 CRIM1 RPL37A MMP15 EXOSC7 PSMA4 ICAM5 SEZ6L2 ARFGEF2 ESD FMR1 HSP90AA1 EEF1D AIFM1 COL18A1 GAA SAFB CDV3 MOB1A LANCL2 DCTN2 TIAL1 RAP2B CCT8 ALDOC MYO1C STAT3 WARS1 SLC5A6 MYH10 TMED9 TIMCC ACTR10 POLD3 COPS2 CD9 PSMB1 PRDX5 AKR1C1 PCBP2 GSN HEXA GAN QPRT TRIP6 PSME1 RPL15 CRYZL1 HSPA2 ATP6V1H UCK2 XYLT2 CD47 BAG2 IARS1 ACTR2 MCM7 PFKL HAT1 CHAC2 RPS12 FABP3 ARHGEF37 PPP1R14B AZGP1 ADH5 FARSB EPCAM VLDLR PGAM1 LXN ABRAXAS2 TWF2 PDAP1 ABCE1 MARCKSL1 DCTN4 CTNND1 ANP32A RO60 PURA RAB5C USP15 MOCS2 KYNU COMT ADAM9 TRMT112 ARPC5L SF3A1 VPS25 EIF3A LARS1 GSS PCDH1 PROM1 MAN2A2 CDC37 OSTF1 PSMD10 API5 PSMA7 NEO1 COPS5 CRISPLD2 PPM1G AKR1D1 CD14 SLC44A1 ASL GYG1 YWHAG TMSB4X SLC7A1 EEF1B2 CD82 CDC42 STIP1 CCDC80 IPO5 NEDD4L ATP6V1B1 NAA25 FAM20B CD46 VAMP8 CBX5 SF3B6 NAP1L4 ATIC NT5E PNPO TMEM132A APEX1 DERA CDC73 TNFRSF12A BZW1 IGFBP7 G3BP1 NECTIN4 TPBG AARSD1 ERP29 AAMP PPIL3 POLR1A PRDX1 TUBA1B PSMD2 MAT2A MBTPS1 TIMM13 NHERF2 EPHB3 ACP2 PSMC1 RTN3 TIPRL PRIM1 CORO1B ACBD3 MYOF GNAS TMOD3 PNMA3 DYNLL1 RPS21 RBM26 GSTO1 ANXA1 RTRAF ENAH ALAD CNBP RAD23A RBM3 ERCC6L ATP6V1G1 PAICS IDE CUL4B CFB PAIP1 TIMP1 PABPC1 COMMD9 PGLS SNU13 FSCN1 CLDN4 TBL1XR1 LRP11 HSPE1 FCGBP SOD1 TF RPRD1B ARPC2 QSOX1 ADGRL2 RIC8A IDUA PRKACA LAMC2 PAK1IP1 RTN4R CARM1 GRHPR FXYD3 NASP CERT1 AK2 STK38 PKN2 SH3BGRL3 PEBP1 MSH2 NCBP2 VASP CHMP1A KARS1 GTF2A2 PPP4R2 RAN MAGOHB MYO6 CTSF GNPDA1 TSPAN14 CREG1 COPS7A SRRM2 RHEB PPA2 DDX42 PTBP1 RABL3 RPS28 DNAJC8 CPSF2 KPNA1 PSMB5 NECTIN2 TRIP13 HSPD1 EML4 HNRNPL KRT6A EIF2S2 G3BP2 MYCBP2 AAMDC SEC24A CYCS COTL1 CST3 PLEC EBF2 IGF2R TPD52 INHBB C3 RAD23B COPS8 HMBS MATN2 EFNA1 PSME2 KIN HSPA13 TUBB6 CIRBP BRK1 CDC42BPG P3H1 DPYSL3 S100A14 DPYSL2 AKR1C2 CCN2 DNPEP FUBP1 HSP90AB1 USP5 DDX1 PRP4K NOLC1 ACTG1 RRP9 BCCIP RAB39A PTPRJ CLIC4 GCLM NAMPT CRYAB MAP4 PCSK9 DCD STK26 MACROH2A1 PSMA3 TANC1 HSPA5 PRSS23 PAM NMT1 RPL23A CD81 PPP4C MAPK13 EIF5B GNB1 DARS1 SLC7A5 SOD2 ACSS2 RPL31 ZNF207 POTEE CUL1 SRC LANCL1 CYRIB DCTN5 CKAP5 HIP1R TNNC1 GPS1 HDGF RCC1 PGRMC1 EHD4 PIP EHD1 PFN1 RAB14 GEMIN5 UBLCP1 ATP5F1A CLIP1 PNN MICA ENO2 PHIP TTC17 BABAM2 EIF3L UGGT1 ARL3 MYO18A PYM1 PSMG1 DSG1 CLTB DYNC1I2 MRPS10 EIF2B2 PPL DCTN1 UPP1 ACOX3 PDCL3 ERH NUCLEOLIN KMT2C OTUB1 TCN2 FABP5 SLK ABI1 NCAPD2 ANXA7 RPL32 CARS1 VIM QNG1 TGFBI RABEP2 YWHAZ TFG APEH YES1 OVCA2 PSMB10 POLR2B CPVL RRM2 GCC1 SRP9 NXN CTSC CLIC1 MAGOH PUDP VSTM2L RTCB JPT1 ARPC5 LMAN2L SEMA7A ICAM1 ADAR LMAN2 UBE2C LGALS3 PSMA2 SNRPA1 GOLGA7 HNRNPD LDHB G6PD CAPN2 RPL19 EIF3G SSU72 ITGB5 NIF3L1 DCK UPF2 PCSK1N GMFB PSMD12 NHP2 H3-7 UBE2A AP2B1 CXCL16 OXCT1 FTO CHMP2A ECM1 COPZ1 NCAM1 CCT5 PTGR1 RNASE4 SH3BGRL GOLGA4 WDR12 PDS5B HEXIM1 RPL21 EIF3M USO1 HNRNPK ACTL6A AP1G2 LUC7L SULT2B1 PSG9 NSFL1C KLK9 NTN1 RPL30 IPO7 ATP6V1B2 NUDT3 PLOD1 HEATR1 PSMD8 RHOG COPS6 LMNB2 EFR3B KLK8 FUS CCT7 PPP2R1A MYG1 FAM3A CANX SFPQ CORO1C EXT1 SPIN1 ERAP2 ANP32E DCBLD1 PRSS2 NIBAN2 RTF2 ACTN1 AGL EWSR1 FKBP9 DYNLL2 MAPK15 HRAS HDLBP EXOSC9 POLR1G PPP5C GLOD4 RPL18A ALDH7A1 PPCDC KPNA4 RBBP4 CNP MDK THRAP3 CDYL MGAT2 GLO1 MYH14 KPNA2 STXBP2 HNRNPUL1 USP9X FXR1 CHORDC1 SRM GCSH TBCD MAPK14 TSN IL27RA SORL1 RFK PI3 SMOC1 DHX15 SPTAN1 PDE6D CNN3 PLBD2 ACIN1 EPHB6 HIKESHI CTTN HDHD2 MARCKS IGBP1 DDB1 CBR1 DNPH1 U2SURP RNPEP PRRC2C SARNP PPCS LSS TWSG1 FKBP1A ITGB1 MAP1S PSMC5 TJP2 PARK7 PSMB6 WNT6 COL4A1 PLPBP TUBB4B HSPBP1 CPM CTSL GPAA1 GNPNAT1 GRN HUWE1 SLITRK6 NPM3 IRGQ PCNA RPS7 PDLIM1 OSGEP CYFIP1 QTRT1 GBA1 HMGA1 YBX3 CTPS1 EIF3I S100A8 PSPC1 RIDA ANXA4 QPCT NME1 CD109 SPINT2 NUDT5 CNN2 SH3GLB1 RPS17 RPS27 KRT6B SEC13 HACD3 C4A TNPO1 ARIH1 DBNL IMPDH1 HNRNPH3 PSMB4 PGP CUL2 SEC23B KPNB1 STRBP CUTA ACTB CFAP20 PGGT1B FBXW10 IMPDH2 FZD6 PPP3CA DR1 CRELD2 LAMB1 PDXP TCERG1 PSPH UGP2 NCDN ATL3 VWA3B ASRGL1 PXDN ACTR1B CDH3 GGA2 DNMT1 CADM4 UBE2K PRKAR1B AASDHPPT SMTN NT5DC1 WDR77 C1QTNF3 SERINC5 DHX9 LGALS3BP AP1G1 PDLIM7 MVD EIF2B3 JAG1 PTRHD1 UBR4 STX4 APLP2 MCM6 COPA SNRNP200 ALCAM UPF3B OCLN RPS8 DDB2 GLUD1 ELOC BID NAA20 TFPI CSNK2B CFL1 ATP1B1 GOT2 UTS2 SMC1A PSMG3 CDCP1 SDF2L1 PPP1R7 STAU1 RAB11B PARP1 SWAP70 COCH MOV10 GPI PYCARD TIMM9 PTMA SMS BROX SECTM1 CST6 RPLP1 HMGB2 EIF2S1 NPEPPS DYNC1H1 PPIF SF3B1 ADK CKS1B ADGRL1 IK HOOK3 HEXB MYO1D PADI2 SMARCE1 PSMD1 VAPB MAEA CLTC SNRPD3 RALB PPIL1 CACYBP RPIA NEU1 RPS20 ANP32B DTD1 H4C1 NPM1 COMMD2 ANKS1A NUTF2 DSG2 PGM2 EXOSC8 RPL34 PSMD14 MTHFD1 ALDOA MYH9 BAG6 CTSA CCDC88A RBP1 MIF4GD CTR9 YPEL5 MVP ACAT2 HSPA9 SMARCC2 CRKL PSMF1 ARHGEF2 NSDHL GSTP1 SDC1 APP UCHL3 EIF3E LYPLA2 GAPDH SNRPA UROD PSMA6 PPME1 FAT2 EPHB4 PFN2 HIBADH GCLC TRAP1 HEATR5B ME1 BAIAP2L1 ANPEP AK6 SMARCC1 LY6D TKT FAM50A TPD52L1 ARF1 CSNK2A2 ARHGEF17 PNKP ZBTB40 UBE2O GDI1 DLG1 CFDP1 DPP9 KIAA0319L TALDO1 PFDN5 IGFBP2 LHPP HLA-A TBL3 CRYZ PPM1B SNRNP70 MTPN ATP12A CX3CL1 C4B ENO1 PFKP CANT1 PSAP SNRPF SRPK1 GRWD1 PGM3 PSMC3 RTN4RL2 LSM6 GNL1 PSMD5 CUL4A FKBP4 PLSCR1 POLR2H RPL18 HDGFL2 PPAT ASS1 EFTUD2 ANKMY2 GSR DYNC1LI1 RANBP1 PTGES3 OAT AIMP1 LOXL2 ETF1 QDPR RHOA SEMA4B LMNA EZR HINT2 GBP2 PRSS3 FGFBP1 NOTCH2 ELAVL1 METTL26 ARL6IP1 AP2S1 XPO5 NT5C2 VPS29 BCAS2 LTA4H UCHL5 TATDN1 PTGFRN LDHA MIX23 MTAP SLC1A5 KLK5 SERPINH1 VPS28 PSMD7 GM2A RABGGTA TAGLN2 TPP2 SKIC8 PDGFC POLR2E RPL35A SUPT5H SMG9 ADAM10 NOP58 SNRPD2 B3GNT3 DDX6 AACS ASAH1 THOP1 GALNT3 BLVRB PDCD6IP SEC24C CCN1 PACSIN3 MDH2 CAPN1 NAGA WDR43 RDX IGSF3 ILF2 PMVK ALDH1A3 SF3A2 MAPK9 SLPI REEP5 VCL C1QBP EIF3H EIF6 AGA RPE AK1 MCTS1 ILF3 DUT HSPH1 RPA3 PRPF8 LAGE3 NUP93 MCMBP EPS15L1 SDF4 NQO2 LCN2 NME2 LAMP2 RPS23 ITPA STC2 LTBP3 TINAGL1 DCPS ATG3 NECTIN1 PELP1 PSIP1 PTPN23 GLA MDH1 PA2G4 LARP1 RPS11 SNX12 STX7 GSPT1 IPO9 GOT1 SYNCRIP MANBA SNRPD1 UBE2M EXTL2 DUSP23 ACAT1 SETD1A SMPDL3B RBM39 SRP14 DDX39B EIF4E PDHB CZIB EEF2 RPL7 RNASET2 UGDH NOTCH3 CASP3 TXNRD1 CAP2 TOR3A PDCD10 HMGB3 DYNLT1 RALA DNAJC3 HSPG2 TTLL12 NOP2 ENO3 CCAR2 PDXK GBE1 PDE4DIP XRN2 CLNS1A PCNP RPS18 RPL13A TPT1 PHGDH NPC2 CD63 LOX DDR1 GNAI3 BTN2A1 NUDC GAK NLN HDDC2 PDLIM5 CD2AP PDIA3 EEF1G HNRNPM PSMD6 IFT25 LSM8 CROCC BAIAP2 TSLIG1 ITGB6 PCDHGC3 TAGLN DNASE2 DSC1 PPIA S100A16 RANBP2 HNRNPAB ENOSF1 CPSF6 PHKB SELENBP1 NHERF1 SAR1A SYPL1 ARF6 LRRC47 ROBO1 KTN1 RPL13 RARS1 ALYREF CPSF3 CWF19L1 RUVBL2 AP1B1 GALNT6 PFDN6 LUC7L2 CEP164 UBE2Q1 SGTA GNAO1 PLOD3 THUMPD1 PSMB2 SLC12A2 UBL4A HSPB1 CKMT1A SCRN1 A2M CLTA ACTR1A MCM4 SOSTDC1 ADI1 RPS19 RPL9 PPIB RAB10 TUT7 TXNL1 RPS14 DAZAP1 UTP15 PDCD6 GRPEL1 AP3D1 BRCC3 WDR1 PEPD SMPD1 MRI1 SHMT2 NPEPL1 ZFR VTA1 PLS3 KATNAL2 LRBA HNRNPF RP2 MLST8 GBP1 MYH6 CAPZA2 AP2A1 CTSB TUBB2A ADGRG6 RRAS HPF1 PGM1 HERC4 XPNPEP1 TRIM38 TRIM33 NT5C EEF1E1 MAN2A1 GALM GABARAPL2 CPNE8 VPS26A PIN1 AP3M1 SMU1 CP CTSZ RPL5 TSG101 RRBP1 TPI1 LRPPRC SEC14L2 EEA1 CCT4 IAH1 S100A4 ANXA8L1 ARPC1A IL22RA2 SAFB2 RPL10 B3GNT2 XRCC6 MEMO1 GFUS EIF3D AKR1A1 ABCF1 TRIM16 ERP44 YBX1 GOLGA2 ST14 PODXL2 CBR3 IGFBP4 TLN1 CRELD1 CDC5L SRSF10 PNP CCDC124 RPL23 TTC4 LRRFIP2 ZRANB2 CAPZB PRPS2 USP24 CTBS RAB6A ENOPH1 KLK10 AP3B1 EIF4A2 RPL29 CHMP3 CNPY2 MEAK7 PDIA6 STOM MYO5C PLAU PFAS C1orf122 PITHD1 ACYP2 RPS3A RBMXL1 RPSA LNPEP CLDN3 NIT2 STMN2 OSBP HSPA8 PABPN1 BLVRA PWP1 MYLK CHST14 ABHD14B BPNT1 ITFG1 RPL27 P4HA1 ISOC1 DDAH2 UBE2V1 SRSF3 NUMA1 IGFBPL1 BCAT2 PABPC4 ARHGDIA PSMG2 PSMC2 HOMER3 MICB HSD17B10 CAD SEMA3C BCLAF1 HINT1 PUF60 PRNP NRP1 DCTD DDX23 GRB2 GGH EXT2 RAB18 DPP3 SLC3A2 ATP1A1 CCT6A RPS3 GLG1 PRCP ARPC4 FLNB ATP5F1D PTPA SUMF2 BKGD HEBP1 SEMA3E CCDC6 RPUSD2 RPL7A TBCA MB PPP2R2A POR PSMD11 PFDN4 P4HB FAT1 SORD PLXNA1 RAB7A LIF CAST PLXNB2 DCBLD2 UBE2L3 GNPTG PAK2 PLIN3 DAG1 ATP6AP1 GALE OLA1 EIF4A1 RPL12 WDR48 EFNB2 EPHX1 SND1 YWHAB TUBB8 CNOT1 EDF1 B4GAT1 CCT6B TNC DCTPP1 DENND6A RTCA ATRN ELOB HSPA6 SNX2 RPL27A LYPLA1 NUDT4 TRA2A ERAP1 LY75 TPM2 SMC4 KDM1A EXOSC6 STC1 LAMA4 ANK3 IST1 GTF2I STXBP3 RAB3D ADA CMPK1 ACTR3 UEVLD CTSD VDAC1 PLP2 B4GALT1 XPO7 CDK5RAP3 HAGH EML2 SGSH DTYMK RPL8 HSD17B4 MCM3 PPM1F SUPT4H1 RPL3 GUSB COX5A CSTF2 RACK1 C11orf68 AIF1L DKC1 ARRB1 HNRNPH1 SF3B3 MAN1A1 LRRFIP1 STAMBP PCMT1 DDAH1 CTBP1 STAM2 CSTF1 USP14 BOLA2 C1orf116 PTPRK EIF5 KHDRBS1 NIT1 WDR5 CNOT12 MANEAL KIF5B TRA2B OAF SKP1 RPP40 DYNC2H1 ECHS1 RABIF PCID2 DDX17 CD44 CUTC ATP6V1C1 DIABLO H1-5 EIF4B UBA1 FASN PLXNB1 SLC2A1 ANXA5 RNH1 MAN2B1 PSMB8 BIRC6 NLE1 SPTBN2 CD55 B2M ST6GAL1 HYOU1 NOP56 TNPO3 TRMT1 COX5B LIPG EIF2B5 KIFC1 MINPP1 SBDS TPP1 B3GAT3 ARL6IP5 CAB39 ACLY PRSS22 CSE1L LGMN RAB21 VARS1 VPS26B EPRS1 SERPING1 NAGLU ARCN1 GGCT PKM EMD SLTM CAND1 CPSF7 TMBIM1 AKR1B1 UBE2I TSLIG3B FNTA RAP1GDS1 CD59 PSG1 FDPS PPIL4 MYDGF PGD RAP1B ZNF185 PRDX4 CBS PCYT2 OLR1 PITPNB PTK7 NUP37 DEK GALNT10 DNAJC9 EIF4G2 LYPD3 MIEN1 FAH AGO2 RPL17 PLAUR SNRNP40 ACOT7 CDH1 PRKDC ECHDC1 ZPR1 CNDP2 FH GDI2 CPAMD8 GOPC HIBCH FEN1 TSNAX SLC44A2 PSMB7 PSME3 AP1M2 GNE SYNGR2 STRAP ROCK2 ARF4 HARS1 UBA3 OLFML3 ZC3H11A PRMT1 UBXN1 SIAE ROR1 KHSRP COL12A1 KRT18 GET3 CKB HNRNPUL2 HNRNPA2B1 ALDH1A1 SDHA RPS2 AKR1B10 PACSIN2 ATP6V1A DENR H2AC21 ADAM15 LGALS1 GNB2 PVR ALDH16A1 COPB1 CALR DCPH1 DSC2 ABRACL PAFAH1B1 MCM5 ISYNA1 NSF PURB FRAS1 S100A10 CSTF3 LTBP1 TWF1 ACTN3 DNAJB1 SMYD5 STK4 MATR3 RPL28 SNX3 NAA50 HADH SFRP1 ECPAS BUB3 RPL22 CSRP1 NARS1 PAXX CTSV GNS SULF2 NCSTN NUDCD2 WDR6 WTAP PDS5A CHMP4B CUL3 DSTN GALNT7 ACAA2 TXNDC5 ABCF2 ANG CHERP VASN IDI1 RCN1 PPP2CA S100A13 HK2 FBLN5 YKT6 PSMC4 PSMC6 ETFA DNAJA2 ARPC3 CIAO1 POLR1C RSF1 UPF1 PPP6C PSMD9 UBE2S PSMB9 DSC3 RBM12 ADSL RNMT TTC38 FTH1 TARDBP HNRNPR HABP2 GOLGB1 PSMD3 RPL10A RPS16 CALD1 CCT2 DBR1 SEMA3F LRP8 NUDT21 TOLLIP ALDH9A1 NUCB1 PRSS8 TRIM25 TGFBR2 VAPA GLUL VPS35 RPS4X LACTB2 TPD52L2 MAPK1 TRAPPC3 ASNS TTC9 BZW2 IMPA2 VPS13A RPS27A IFI30 PARVA RB1CC1 TDRD15 RBX1 TPM1 MYL6 C2CD2L TAOK3 NEK9 HGS TMPO DNAJA1 CTSH RSU1 PLCG2 CAPZA1 GPR180 HSPA4 CPE RPL24 PFDN2 PTTG1IP ANXA6 CRISP3 LUZP1 ESYT2 SEC22B MCM2 HMGCS1 COPS7B UAP1 SERPINB5 CDK1 PSAT1 TXNDC17 BTD UBA2 ECH1 IGF2 HLA-F UBE4A TNFRSF21 TFRC TP53I3 STUB1 VCP IGFBP3 SRSF5 WDR82 FLOT1 VPS4B NUCKS1 HEBP2 LAD1 SMAP1 RBM8A PRPF4 SUMO1 NME3 FERMT2 SSRP1 CXCL8 ACOT13 LRRC59 FN1 CFL2 SUGT1 HNRNPDL UBE2T S100A11 S100A6 RPS10 AP2M1 EPHA4 ACP1 RIOX2 NRAS GLRX3 STAT1 RBBP9 PRKAR2A WNK1 SRSF7 RPL4 RBMX PPIC KLK7 TK1 PPT1 CPA4 CTSS MGAT5 BUD31 ADPRHL1 PRDX6 OSMR NONO RNF213 EFNA4 TES SMCO2 PRUNE1 VAMP7 RPS15A CAPG NCAPG TXLNA BANF1 APIP NDST1 SRP72 XRCC5 COPS4 SUPT16H MPZL1 APRT SF3A3 DDX21 CLN5 HPRT1 HNRNPA3 ATP6V1E1 SSB AGRN RAB2A DIAPH1 TACSTD2 CLASP2 FKBP3 SAR1B HTATSF1 RBBP7 B4GALT5 RHOC UBA5 KEAP1 MACF1 CLSTN1 MAT2B UBL5 VPS13D PLCB3 NUBP1 TXNDC12 CLSTN3 COPE TTC9C TBCC TOM1 DHPS DIP2B EPHB2 ARHGAP1 RPL6 BCAM RPS5 MFGE8 PAAF1 PFDN1 PPP1CA IDH2 LIPA GLMN PODXL PRPF40A FLNA CCS CTNNB1 RRM1 NR2C2AP ECI1 PIR TRIM28 RALY PSMD13 NANS CASP8

Column: mmc3.xlsx-Sheet1-Unnamed_1
Genes (195): SEMA3C CTSO PCSK9 ADGRL2 MUC5B MDH2 COL6A1 ST14 CSF1 ACP3 GALNT10 ANGPTL4 NELL2 NUDT3 VTCN1 KCTD5 ATP6V1G1 FBN1 DDX17 CCT6B EFNB3 MIA3 APLP2 SAA1 MUC5AC IGFBP1 RPL10 PDCD6IP PGRMC1 ADAM10 CPA4 PSMB3 SRSF5 IDH2 RABGGTA LAMC1 DAG1 CHST3 TGFBI TPI1 CLU DCBLD1 AMBP PLAT LIF CNDP2 SEMA3E B3GNT3 CACHD1 ADGRL1 ADGRG1 CRYAB VWA1 ANGPTL2 THBS1 LOXL2 RPL7A TF CA9 IGFL1 IL6ST YWHAE SDCBP PTK7 CELSR1 TXLNA CCDC80 RPN1 PAPLN PPIA C1R CDON LAMC2 IL22RA2 QSOX1 OLFM4 DIP2B AGT OLFML3 SLITRK6 SPRING1 IGFBP3 MIA PLOD1 CP FRAS1 PSMD9 GRWD1 MET PSMD10 ARG1 CFB NRP1 BOC PAWR MANBA PKM VASN SLC30A1 LTBP1 LANCL1 OSMR SEMA3F HSPA9 FBLN5 ITGA6 PLOD2 GPC1 C3 LGALS3BP TNFSF10 SERPINA3 TPX2 UEVLD IGSF9 PTPRG LMAN2L CRISPLD2 UBAP2L A2M EPHA4 LRP6 TK1 TNC DKK1 ST8SIA4 CELSR2 STC1 PCDH7 IL27RA LMNB1 LAP3 FN1 EDIL3 PDCD10 PCDH1 MFGE8 MAN2B1 PTPRF ITGB1 COLGALT1 DSG1 UTRN ECM1 AOC1 APIP PSG9 PXDN ROBO1 EXT2 RPL12 PAM TMEM132A RPLP1 FGFRL1 EPHB6 ATF6 LFNG VLDLR IL1RAP LAMB1 LRIG1 C4B PTX3 NOLC1 SEMA4D FGFR1 ACTB SGSH LOX CLSTN3 ASL CLSTN1 NEO1 ASNS SEMA7A PLEC USP24 TRIP13 HSPD1 CFH GPC4 LUM FBLN2 NECTIN1 PLAUR SMOC1 GRB2 MAP4K4 RPL18 LHPP RPL3 PGK1 PTPRS XIRP2

Column: mmc3.xlsx-Sheet1-Unnamed_12
Genes (295): PRDX1 NMI PSMB5 TWF2 LRRC40 THBS1 UBE2L3 MAP4 PSG9 TOP2A HSPA13 QSOX2 RPS10 DKK1 YWHAG SLC38A1 SFN SYNE2 RRP9 MYH6 FAT1 MIF TGFBR3 IL1RAP CCDC50 IGSF9 CHST3 LMNB1 CPAMD8 NEDD4 GOT2 FBLN2 SLC4A1AP AKR1B1 AGO2 VPS28 EXTL2 NOTCH2 CAP1 IDH1 CASK COPB1 S100A9 NEO1 TNC PTPRF CD276 PROM2 YWHAZ AP1B1 CPNE8 LTBP1 DNM1L NIBAN2 ITGA2 MDH1 ITGA6 PPP4R2 SEMA3A HSPG2 KIRREL1 CASP3 KLK6 DIP2B OPA1 B3GNT2 GPI LRIG1 B4GALT3 CLNS1A NME3 RPS27A A2M PPP5C SUCO GPC4 NXPE3 LAP3 INHBA CXCL1 JUP PKP3 ATF6 PTPN11 SEPHS1 CPNE2 SEMA3C CYRIB DRG1 DNASE1L1 AZGP1 USP10 EPS15 NUCLEOLIN RPS14 SEMA4B TGFB1 CUL2 MMP1 FN3KRP SEMA3E TMSB4X CNOT1 KRT1 VLDLR SRRT NRP1 PITRM1 TALDO1 FGFR1 TNFSF10 RRM1 MAP4K4 POLD1 MMP15 ROBO1 RAB35 CA9 CNDP2 CNOT9 ACTN4 YWHAE STMN1 UPF1 EPHA4 DSP CTSC CCN2 CELSR2 FAM234A FH ATIC CD2AP HSPA4 RACGAP1 ARL8B LNPEP LMNA IGFBP7 UNC45A ART3 PTPRS FLOT1 NOTCH1 PLXNB2 GPC1 TCN2 PSMB8 PGK1 NPLOC4 LIF GCC1 ACTB ACP3 METAP2 ECE1 ZC3H18 PPIA CAD GALNT2 CUTA DYNC1H1 RPL12 OXCT1 POMGNT1 ST14 MITD1 FLOT2 MYBBP1A PLXNA1 PTK7 MET PDCD10 ROR1 B4GALT1 CDON PSMD9 PDCD6IP TGFBI APOB UBE2O SUSD2 PLOD2 SART1 LEO1 IL27RA VARS1 SERPINB12 ACTN1 TSPAN9 ST3GAL1 CANX TXLNA RPL18 AP2B1 YWHAB ACP1 RPN1 PSAT1 KRT6A GALNT10 PSMA1 EPS8L2 MANBA HNMT MYOF SYNE1 VPS4A LAMB3 C12orf57 TMEM132A EFEMP1 TPP2 RANBP2 TXNL4A AIMP2 PTX3 RNPEP ATP2B1 SDCBP MUC1 GOLGA7 EFNA5 NOTCH3 DCBLD1 CRKL NECTIN1 C4B ARFGAP2 KRT2 LOX LRP6 EPHB4 ADGRG1 ST8SIA4 TYK2 LOXL2 PAM ANXA5 CKS1B DSG1 RPRD1B VASN UGGT1 PRPF19 NIPSNAP3A PCDH7 FGFBP1 RPL7A VAMP3 SEMA4D CD14 CDCP1 KPNA4 PEBP1 PSMA4 KLK10 TM9SF2 EHD4 CYB5R2 SUSD5 CACHD1 VPS37C DSC1 SRGN CSNK2A2 RAB8A PLA2G15 DSTN IGSF3 EFNB3 EPHB6 EPHB2 PPP2R5D PGRMC2 HGFAC LAMB1 CD151 PICALM ATP5F1A CP STC1 DDX46 RPS18 GNB2 PDIA3 ANXA3 STEAP4 TKT PCSK9 LAMC1 CTNNBL1 NAPG ADGRL1 KIF23
